Paper: PMC12156163
Gene lists read by software from the paper's tables and supplementary files (Rummagene). Names were converted to human gene symbols, whatever the organism studied; row order is not kept.

Column: ijms-26-05377.nxml-Table_2-Inflammation_Marker
Genes (7): CCL13, CCL17, CRP, CCL2, IL10, IL6, CXCL10
